Paper: PMC9310836
Gene lists read by software from the paper's tables and supplementary files (Rummagene). Names were converted to human gene symbols, whatever the organism studied; row order is not kept.

Column: PATH-256-369-s001.docx-1-Case_A
Caption: removed from the solid neoplasia surgery (Figures 2 and 3 and supplementary material, Figures **S1**)  Table S1. Summary of clonal identity results between lymph nodes from multiple ISFNs and subsequent matched overt‐FL Table S2. Summary of the pathogenic variants identified in overt‐FL samples and matched ISFN samples Table S3. Summary of unique clone‐specific (CS) PCR primers and conditions for cases A–D (referred to in Supplementary materials and methods) Table S4. Summary of common sequence tagged primers used for targeted PCR sequencing in overt‐FL and matched ISFN for Illumina MiSeq  Click here for additional data file
Genes (16): NFKBIZ, GNA13, EP300, B2M, SOCS1, STAT6, P2RY8, CREBBP, EBF1, FOXO1, BCL2, TNFRSF14, KMT2D, DTX1, EZH2, MS4A1
